Source: Rummagene, which extracts columns of genes from supplementary tables. Genes are given as human symbols even where the study used another organism, and not in the table's order.

Genes (6): SPAM1, HYAL2, HYAL4, HYAL1, CEMIP, HYAL3
Column: biomolecules-12-00251.nxml--HA-Degrading_Proteins
Caption: proved difficult to verify. Selected properties of HYALs and HA-degrading proteins are summarized in **Table 1**  Overview of HA-degrading proteinsHYAL1HYAL2HYAL3HYAL4PH20TMEM2 (CEMIP2)CEMIP

Paper: PMC8961566
